Paper: PMC12408724
Source: Rummagene, which extracts columns of genes from supplementary tables. Genes are given as human symbols even where the study used another organism, and not in the table's order.

Column: 335_2025_10116_MOESM1_ESM.xlsx-Supplementary_Table_S2-Unnamed_3
Genes (90): ACAT2 ADAM11 ALDH2 ART4 ASB9 BHMT2 BTN3A3 CAST CCDC134 CCL15 CD109 CDHR1 CHAD CHST12 CLEC1B CNOT1 CSF1R CST5 CXCL1 CXCL10 DUSP6 DYNLT3 ELANE ENPP2 EPHA1 EPHA2 EPHB6 EPYC F5 FAM163B FCRL1 FCRL3 FGR FLII FUT3 GALK1 GPC6 GPN1 GRID2 GUCA1A HBQ1 HGF IGFBP5 IGFBP6 IL15 IL36A IMPDH1 ISOC1 KRT1 LAG3 LGALS3BP LHCGR LRP4 LUM LY9 MAP4K1 MGAT4C MICA MICB MIOX MRAP2 MTHFS NCMAP NID2 NRP2 OTOR PAM PAPOLG PNPLA2 PSMA5 PTPRD PTPRU RACGAP1 RALB RGS21 RNASE1 SCO1 SEMA4A SEMA4D SERPINA1 SERPINB8 SLC14A2 SMIM9 SMOC2 SNAP25 STX12 TMEM154 TPP1 TXNDC15 WNT3A
